Paper: PMC10766976
Gene lists read by software from the paper's tables and supplementary files (Rummagene). Names were converted to human gene symbols, whatever the organism studied; row order is not kept.

Column: 41419_2023_6371_MOESM3_ESM.docx-1-Table_S2_Oligonucleotides_Legend_I_internal_N_N-terminal_C_C-terminal_amplicon_of_full-length_FL_cDNA_3
Caption: from Merck (Darmstadt, Germany) if not stated otherwise. Antibodies (Abs) are listed in Table **S1**  Supplementary tables R2
Genes (6): PPARG, ACOX1, B2M, CD36, GAPDH, ACTB
